Gene lists read by software from the paper's tables and supplementary files (Rummagene). Names were converted to human gene symbols, whatever the organism studied; row order is not kept.

Genes (18): CCL19 CCL2 CCL20 CCL3 CCL4 CCL5 CD274 CX3CL1 CXCL1 CXCL10 CXCL2 FLT3LG IL10 IL15 IL2 IL6 IL7 TNFSF10
Column: 12967_2020_2646_MOESM1_ESM.docx-3-
Caption: Sixty-three patients were enrolled (36 in the non-COVID-**1**)  Additional file 1: Table S1. Microbiological etiologies of severe pneumonia from 63 patients. Table S2. Plasma cytokine concentrations. Table S3. Blood leukocyte cytokine production on ex vivo stimulation. Table S4. Spearman correlation between plasma cytokine concentrations and severity (PaO2:FiO2 ratio, SOFA score) or outcome (duration of mechanical ventilation). Table S5. Spearman correlation between blood leukocyte cytokine production on ex vivo stimulation (Whole Blood Stimulation (WBS)) and severity (PaO2:FiO2 ratio, SOFA score) or outcome (duration of mechanical ventilation). Figure S1. Principal component analysis screen plot (retained dimension = 4) Cattell scree plot criterion retained the first four independent factors; which were clinically interpretable and together preserved 53.47% of all the information contained in the 65 correlated original variables

Paper: PMC7711269
